Paper: PMC10550934
Source: Rummagene, which extracts columns of genes from supplementary tables. Genes are given as human symbols even where the study used another organism, and not in the table's order.

Column: 41467_2023_41927_MOESM4_ESM.xlsx-degenes_beatAML_CEBPA-NT_Fig1c-Gene_Symbol
Caption: Source Data File
Genes (2422): A2M, A3GALT2, AAK1, AARS1, AASDH, AASS, ABCA1, ABCA13, ABCB4, ABCC4, ABCC5, ABCC9, ABCD4, ABCE1, ABHD13, ABHD15, ABHD17C, ABHD3, ABHD5, ACAD9, ACCS, ACER3, ACOT13, ACP3, ACSL1, ACSS1, ACSS2, ACTL6B, ACTL8, ACTR3B, ACTR6, ACTRT3, ACVRL1, ACYP1, ADAM15, ADAM9, ADAMDEC1, ADAMTS4, ADAP1, ADAP2, ADARB2, ADAT2, ADAT3, ADCY4, ADGRA3, ADGRE5, ADGRG3, ADM, ADORA2A, ADRM1, AEBP1, AFAP1L2, AFF4, AFMID, AGAP6, AGBL2, AGFG1, AGO2, AGO4, AGTPBP1, AGTRAP, AHR, AHSA1, AIMP2, AJUBA, AKAP12, AKIRIN2, ALDH18A1, ALDH1A2, ALDH1L2, ALDH2, ALDH3B1, ALDH5A1, ALDH6A1, ALG3, ALKBH2, ALKBH8, ALOX5AP, AMHR2, AMIGO3, AMMECR1L, AMN, AMPD2, ANAPC1, ANAPC7, ANG, ANGPT2, ANGPTL4, ANK2, ANKAR, ANKDD1A, ANKMY1, ANKRD13A, ANKRD13D, ANKRD16, ANKRD18A, ANKRD27, ANKRD29, ANKRD34A, ANKRD63, ANKS3, ANO10, ANTXR1, ANXA11, ANXA3, ANXA5, AOC3, AOPEP, AOX1, AP1G1, AP3B2, AP3S1, AP5B1, APBA2, APC, APLP1, APLP2, APMAP, APOA2, APOBEC3A, APOBEC3D, APOBEC3H, APOL6, APOLD1, APOO, AQP9, ARAP2, ARAP3, ARC, AREG, ARFGEF3, ARFRP1, ARG1, ARHGAP24, ARHGAP26, ARHGAP29, ARHGAP30, ARHGAP31, ARHGAP32, ARHGDIB, ARHGEF10L, ARHGEF11, ARHGEF18, ARHGEF19, ARL2, ARL6, ARMC6, ARNT2, ARPC3, ARPIN, ARPP21, ARRB2, ARSG, ARSI, ARSK, ASAH1, ASAP1, ASGR1, ASIC3, ASPA, ASPHD2, ASTL, ATG10, ATIC, ATP13A4, ATP1A4, ATP2C1, ATP2C2, ATP6AP2, ATP6V0D1, ATP8B1, ATRIP, ATXN1L, AURKC, AVEN, AVPR2, AXL, AZI2, B3GALNT1, B3GALT9, B3GNT5, B4GALT1, B4GALT5, BACH1, BAG2, BAG4, BAIAP2L1, BANF1, BAZ2A, BBS10, BCAR1, BCAS3, BCAT2, BCKDHB, BCL2A1, BCL3, BCL6, BCO2, BCS1L, BEND7, BEST1, BET1, BHLHE40, BICC1, BIVM, BKGD, BLOC1S1, BLOC1S2, BLTP1, BLTP3B, BMF, BMP2, BMPR1A, BNIP2, BOD1, BOD1L1, BOLA1, BPI, BRAF, BRD2, BRI3, BRWD3, BST1, BTN3A2, BTNL8, BYSL, BZW1, C11orf68, C11orf71, C14orf119, C16orf46, C16orf86, C17orf100, C18orf54, C19orf25, C19orf38, C19orf44, C1QA, C1QB, C1QC, C1QTNF12, C1QTNF3, C1R, C1S, C1orf162, C1orf198, C21orf58, C21orf91, C3orf62, C5AR1, C5orf63, C8orf88, C9orf72, CA12, CA14, CAAP1, CABP4, CACNA1E, CACUL1, CAD, CALM1, CAMK2A, CAMSAP2, CAP1, CAPN2, CAPN7, CARD14, CARF, CARMIL2, CASP6, CASP8, CASQ1, CAST, CAVIN3, CBR4, CBX2, CBX6, CBY1, CBY3, CC2D2A, CC2D2B, CCDC102A, CCDC126, CCDC154, CCDC163, CCDC17, CCDC186, CCDC28B, CCDC39, CCDC51, CCDC57, CCDC61, CCDC71, CCDC77, CCDC86, CCDC93, CCIN, CCL2, CCL24, CCL27, CCND3, CCNY, CCNYL1, CCR1, CCR3, CCSAP, CCSER2, CCT3, CCT4, CCT6B, CCT7, CD101, CD14, CD163, CD1D, CD300E, CD300LG, CD302, CD4, CD40, CD46, CD68, CDA, CDC42BPA, CDC42EP1, CDC50A, CDC73, CDH1, CDH5, CDH6, CDK10, CDK4, CDK5R1, CDK6, CDKL3, CDKL5, CDKN2D, CDV3, CEACAM1, CEACAM3, CEACAM4, CEACAM5, CEACAM6, CEACAM8, CEBPB, CEBPD, CEMIP, CEMIP2, CENPT, CEP120, CEP170B, CEP19, CEP295NL, CEP41, CEP43, CEP68, CEP70, CEP83, CEP85L, CEP89, CERT1, CES3, CETN3, CFAP141, CFAP298, CFAP45, CFD, CFLAR, CFP, CHAMP1, CHCHD1, CHCHD4, CHD7, CHGB, CHIC2, CHIT1, CHMP2B, CHMP4B, CHMP7, CHORDC1, CHRNA10, CHST12, CHST13, CHST14, CHST15, CIC, CIMAP1B, CITED4, CKAP4, CLCF1, CLCN5, CLDN15, CLEC4A, CLEC4D, CLEC4E, CLEC7A, CLIP1, CLIP2, CLMP, CLYBL, CMIP, CMTR2, CNEP1R1, CNIH4, CNN3, CNNM3, CNPY4, CNRIP1, CNST, COA4, COA6, COBL, COL4A2, COL6A2, COL6A3, COPS5, COPS7B, COQ5, COQ9, COTL1, COX10, COX18, COXFA4L3, CPD, CPE, CPEB2, CPEB4, CPED1, CPLANE2, CPM, CPN2, CPNE3, CPNE4, CPNE9, CPSF1, CPVL, CR1L, CRABP2, CRACD, CREB3L4, CREB5, CREBBP, CRELD1, CREM, CRHBP, CRISPLD2, CRTC2, CRYAB, CRYL1, CSF3, CSF3R, CSGALNACT2, CSNK1A1L, CST3, CST7, CSTA, CSTF1, CSTF3, CSTPP1, CTBS, CTHRC1, CTPS1, CTRC, CTSB, CTSD, CTSH, CTSK, CTSL, CTSS, CTSZ, CTU1, CUEDC1, CXCL1, CXCL16, CXCL5, CXCL6, CXCL9, CXCR4, CYB5R2, CYBB, CYP1B1, CYP26B1, CYP4F12, CYP4F3, CYP7B1, CYRIB, CYSTM1, CYTH1, CYTIP, DAAM2, DAGLA, DAZAP2, DBF4B, DCAF4, DCAF7, DCAKD, DCHS1, DCST2, DCTN4, DCTPP1, DCUN1D4, DDB2, DDIT4L, DDR2, DDX10, DDX19A, DDX21, DDX31, DDX3X, DDX56, DEF8, DEFA4, DENND1A, DENND2A, DENND2B, DENND2C, DENND3, DENND6A, DENR, DEPTOR, DFFA, DFFB, DGAT2, DGKD, DHFR2, DHRS3, DHX33, DIMT1, DKK3, DLC1, DLEC1, DLGAP1, DLGAP3, DMAC1, DNAAF10, DNAAF2, DNAAF3, DNAAF5, DNAH1, DNAH17, DNAI4, DNAJA1, DNAJB1, DNAJB5, DNAJC18, DNAJC3, DNAL4, DNASE1, DNASE1L1, DNASE1L2, DNASE1L3, DNASE2, DNM2, DNMT3A, DNMT3B, DOCK1, DOCK4, DOCK6, DOK7, DOLPP1, DPH1, DPH2, DPH5, DPH7, DPPA4, DPY19L2, DPY30, DRC5, DSE, DST, DSTYK, DTD2, DTNA, DTWD1, DTWD2, DTX4, DUSP15, DYNC1I1, DYNC1LI2, DYNC2I1, DYNLL1, DYNLT1, DYRK1B, DYRK3, DYTN, DZIP1L, DZIP3, E2F5, E2F7, EAF1, EARS2, EBLN2, ECE2, ECI2, ECM1, ECM2, ECSCR, EDNRB, EEF1AKMT1, EEIG2, EFHD2, EGR2, EGR3, EHBP1, EHD4, EIF2AK2, EIF2B2, EIF4EBP2, ELAC2, ELAPOR2, ELAVL1, ELL, ELL2, ELMO2, ELP3, EMG1, EMILIN2, EML4, EMP2, EMX1, ENC1, ENDOD1, ENDOU, ENPP4, ENTPD4, ENTPD5, ENTR1, EP300, EPAS1, EPB41L3, EPDR1, EPS15L1, EPSTI1, ERAL1, ERAS, ERBB4, EREG, ERN1, ERO1A, ERP27, ERRFI1, ERVFRD-1, ESPNL, ETV3, ETV7, EVC, EVC2, EXD2, EXOSC4, EXOSC5, EXTL2, EYA2, F5, FABP4, FAHD1, FAHD2A, FAIM, FAM107B, FAM117A, FAM151B, FAM167A, FAM171B, FAM186A, FAM20A, FAM20C, FAM216A, FAM219B, FAM227A, FAM227B, FAM53A, FAM91A1, FANCF, FANK1, FARP1, FARSA, FAS, FASTKD1, FASTKD2, FASTKD4, FAT1, FBF1, FBN2, FBP1, FBXL5, FBXL7, FBXO11, FBXO40, FBXO9, FBXW7, FCAMR, FCER1G, FCGR2A, FCGR2B, FCGR3A, FCGRT, FCN1, FCN2, FDX2, FER1L6, FGD4, FGF13, FGF9, FGR, FHIP1A, FHL3, FHOD3, FKBP1B, FKBP4, FKBP7, FLAD1, FMN1, FMR1, FN1, FNDC1, FNDC4, FNDC8, FNDC9, FNIP1, FNIP2, FOLR2, FOLR3, FOS, FOSL2, FOXJ1, FOXK1, FOXN2, FPR1, FREM1, FRMD3, FRMD5, FST, FSTL1, FSTL3, FTH1, FTL, FTSJ3, FURIN, FUT2, FUT8, FUZ, FXYD1, FXYD6, FZD1, GAB2, GAB3, GABARAP, GABARAPL1, GALNT3, GALNT5, GALNT7, GAPDHS, GART, GAS2, GAS2L3, GAS6, GAS7, GASK1B, GATA2, GATB, GATD1, GATD3, GBP1, GBP2, GCA, GCDH, GCNT7, GCSAML, GDF11, GDPD1, GEM, GEMIN5, GEMIN6, GEMIN7, GEMIN8, GET1, GFI1B, GFRA2, GGN, GGPS1, GGT5, GGTA1, GIN1, GJB5, GK3, GK5, GLI3, GLIPR2, GLMP, GLOD5, GLS, GLT1D1, GLTP, GLUL, GMPR, GNA13, GNAI2, GNB1, GNB1L, GNB5, GNG12, GNG3, GNG7, GNPDA1, GNRHR, GNS, GOLGA4, GOLGA6L7, GOLT1B, GOSR2, GOT1, GOT2, GPAM, GPATCH4, GPBAR1, GPC1, GPC4, GPCPD1, GPI, GPLD1, GPNMB, GPR137B, GPR146, GPR155, GPR156, GPR160, GPR161, GPR173, GPR174, GPR84, GPRC5A, GPRIN1, GPRIN3, GPX3, GRAMD1B, GRB2, GREP1, GRIP1, GRIPAP1, GRK2, GRK4, GRK6, GRN, GRPEL1, GRWD1, GSDME, GSE1, GSN, GSPT1, GTF2A2, GTF2H1, GTF2H5, GUCY1A1, GUCY1B1, GUCY2C, GVQW3, GYG1, H1-0, H2AC11, H2AC12, H2AC13, H2AC15, H2AC17, H2AC21, H2AC4, H2AC7, H2AC8, H2BC13, H2BC18, H2BC3, H2BC5, H2BC7, H2BC8, H3C10, H3C13, H3C4, H3C6, H4C12, H4C3, H4C5, H4C9, HACD1, HACD3, HAPSTR1, HAS1, HBEGF, HBG1, HBG2, HCAR1, HCK, HCLS1, HCRTR1, HDAC4, HDDC3, HEBP2, HECA, HELZ2, HEMK1, HEMK2, HENMT1, HERC2, HERC3, HERPUD1, HES2, HEXB, HEY1, HFM1, HGH1, HHAT, HIBCH, HIF1A, HIKESHI, HILPDA, HINFP, HIPK2, HIVEP3, HK3, HLX, HMGA2, HMGN5, HMOX1, HNF1A, HOXB8, HP, HPGDS, HPR, HPX, HRH2, HS3ST1, HSP90AB1, HSPA6, HSPA8, HTRA1, HTRA4, HUS1B, HYAL1, HYAL2, HYCC2, HYLS1, IARS1, ICOSLG, ID1, ID4, IDI1, IDNK, IFI44, IFITM10, IFITM2, IFITM3, IFNGR1, IFNGR2, IFRD2, IFT140, IFT38, IFT80, IFTAP, IGF2R, IGFBP3, IGFBP4, IGFBP5, IGLL1, IGLON5, IGSF11, IGSF22, IKZF4, IL10RA, IL11, IL12RB2, IL17RA, IL17RE, IL17REL, IL18RAP, IL1R1, IL1R2, IL1RN, IL31RA, IL4I1, IL4R, IL5RA, IL6, IL6ST, IMMP2L, IMP3, INAVA, ING1, ING4, INHBA, INHBB, INKA1, INO80C, INPP5E, INTS13, INTS7, IPCEF1, IQCE, IQSEC1, IRF2BP2, IRS1, IRS2, ITGA7, ITGAD, ITGAM, ITGB2, ITPKA, ITPRIP, IVD, JADE2, JAZF1, JDP2, JMJD1C, JMJD4, JPT2, JRK, KANK1, KAT2A, KAT6A, KBTBD8, KCNA6, KCNAB1, KCNH7, KCNJ1, KCNJ13, KCNK7, KCNMA1, KCNN4, KCNQ1, KCTD11, KCTD12, KDM5B, KDM7A, KDR, KEAP1, KHNYN, KIAA0232, KIAA0586, KICS2, KIF1C, KIF26B, KIF3B, KIF3C, KIF5B, KIFAP3, KIRREL2, KLC4, KLF11, KLF13, KLF3, KLF4, KLF5, KLF7, KLHDC1, KLHL13, KLHL2, KLHL31, KLLN, KMT2E, KNOP1, KPTN, KRABD2, KRABD4, KRABD5, KRAS, KRI1, KRT80, KSR1, KYAT1, L3HYPDH, LACTB, LAGE3, LAMA5, LAMB2, LAMC1, LAMP5, LANCL3, LAP3, LAPTM5, LARP6, LAS1L, LASP1NB, LATS2, LCP1, LDB3, LDLRAD2, LEF1, LGALS3, LGALSL, LGI4, LGMN, LGSN, LHFPL2, LILRA6, LILRB3, LIMA1, LIMD1, LIME1, LIMK2, LIMS2, LIN7A, LINGO3, LITAF, LMAN2L, LMCD1, LMNA, LMTK2, LNPK, LOC728743, LOC730098, LONRF3, LPGAT1, LRATD1, LRBA, LRIG3, LRP10, LRP3, LRP6, LRPAP1, LRRC25, LRRC27, LRRC34, LRRC4, LRRC46, LRRC75A, LRRFIP1, LRRK2, LSP1, LTA4H, LTB4R2, LTK, LUC7L3, LYG1, LYL1, LYRM7, LYSMD2, LYST, LYZ, M1AP, MAB21L3, MAFB, MAGOHB, MALT1, MAP1A, MAP1LC3B, MAP2K1, MAP3K1, MAP3K13, MAP3K15, MAP3K2, MAP3K3, MAP3K6, MAP4K4, MAP9, MAPK10, MAPK7, MAPKAPK2, MARCHF1, MARCKS, MARCO, MARK1, MARS2, MAS1, MBD2, MBOAT1, MBTD1, MCC, MCCC1, MCCC2, MCEMP1, MCL1, MCMDC2, MCOLN2, MCTS1, MCU, MCUB, MCUR1, MDFI, MDM2, ME1, MECOM, MECR, MED13L, MED16, MED26, MEDAG, MEFV, MEGF9, MEIS3, MEN1, MET, METAP1, METAP1D, METRNL, METTL1, METTL13, METTL15, METTL25B, METTL26, METTL5, MFN2, MFSD2A, MFSD2B, MGAT3, MGP, MICAL2, MIDN, MIER1, MIP, MIPEP, MKLN1, MKRN3, MKS1, MLF1, MLKL, MLLT11, MLXIPL, MLYCD, MMACHC, MMD, MMGT1, MMP14, MMP17, MMP19, MMP25, MMP7, MMP8, MMP9, MMS19, MOBP, MON1A, MORC1, MORC2, MOV10L1, MPDZ, MPI, MPLKIP, MPP7, MRAS, MRC2, MRI1, MRM1, MROH8, MRPL1, MRPL12, MRPL15, MRPL24, MRPL27, MRPL3, MRPL30, MRPL34, MRPL36, MRPL38, MRPL46, MRPL51, MRPL52, MRPL57, MRPS12, MRPS14, MRPS16, MRPS25, MRPS26, MRPS27, MRPS34, MRTO4, MS4A3, MS4A7, MSANTD4, MSL1, MSR1, MSRA, MSS51, MT1G, MTA3, MTAP, MTARC2, MTERF4, MTF1, MTMR3, MTMR6, MTR, MTSS1, MTX3, MUS81, MUSTN1, MUTYH, MVP, MXD1, MYB, MYBPC3, MYC, MYCBPAP, MYCN, MYH10, MYO10, MYO15A, MYO18B, MYO1A, MYO7A, MYO7B, MYO9B, MYOZ3, MYRF, MYZAP, NAA80, NADK, NAGA, NAMPT, NARS2, NAT10, NAT14, NAT9, NAV2, NBEAL2, NBPF9, NCF2, NCOA1, NCOA2, NCOR2, NDRG4, NDST2, NDST3, NDUFAF1, NDUFC2, NECAB1, NECTIN1, NEGR1, NEK1, NEURL2, NFAM1, NFATC2, NFE2, NFIA, NFIL3, NFKBID, NGFR, NGLY1, NHERF2, NHERF4, NHLRC4, NHS, NHSL2, NIBAN2, NIF3L1, NIPAL4, NIPSNAP1, NKG7, NLE1, NLGN3, NLRC3, NLRP1, NLRP12, NME7, NNMT, NOB1, NOC3L, NOC4L, NOD2, NODAL, NOG, NOL11, NOP16, NOP56, NOS1AP, NOSIP, NOTCH2, NOTCH3, NPB, NPBWR1, NPC2, NPEPL1, NPHS1, NPL, NPR3, NPRL2, NPTX2, NR2C2AP, NR4A1, NR5A1, NRBP2, NREP, NRP1, NRP2, NSDHL, NSUN7, NT5M, NTHL1, NTSR1, NUAK2, NUDCD1, NUDCD2, NUDCD3, NUDT10, NUMB, NUP42, NUP43, NUP62CL, OASL, ODAD4, OGFOD2, OGFOD3, OGFRL1, OLFM1, OLFML2B, ORAI3, ORC5, ORM1, OSGEPL1, OTUD1, OTULINL, OVGP1, OXA1L, OXSM, P2RX5, P2RX6, P2RY12, P2RY13, P2RY2, P4HB, PABPN1L, PACC1, PACSIN2, PADI4, PAG1, PANK1, PANK3, PANX2, PAPLN, PAPPA2, PARD3B, PARG, PARP1, PARP14, PARP9, PARS2, PARVA, PATL1, PAWR, PBX1, PBXIP1, PCDHB11, PCDHB16, PCDHB2, PCDHB4, PCDHB5, PCDHB8, PCID2, PCNT, PCNX4, PCOLCE2, PCP2, PCSK5, PCYT1A, PCYT2, PDCD11, PDE1B, PDE1C, PDE2A, PDE4A, PDE6B, PDE7A, PDE8A, PDGFD, PDK4, PDLIM4, PDP1, PDXK, PDXP, PDZD11, PELI2, PFAS, PFKFB2, PFKFB3, PFKFB4, PFKP, PGAM1, PGAM2, PGAM5, PGAP4, PGBD2, PGBD4, PGD, PGM5, PGRMC1, PHAX, PHB1, PHC2, PHC3, PHF13, PHF2, PHF21A, PHF6, PHKA1, PHLDA1, PHTF2, PHYHD1, PI4K2A, PIAS1, PIGV, PIK3R5, PIM2, PIP4P2, PITPNA, PJVK, PKD2L1, PKM, PKN2, PKNOX1, PKP2, PLA1A, PLA2G12A, PLA2G6, PLA2G7, PLAC1, PLAGL2, PLAUR, PLBD1, PLBD2, PLCH1, PLD1, PLD2, PLD6, PLEC, PLEKHG2, PLEKHG3, PLEKHG5, PLEKHG6, PLEKHM2, PLEKHO2, PLIN4, PLIN5, PLK3, PLLP, PLN, PLOD2, PLPP3, PLPP4, PLPP6, PLPPR2, PLS3, PLSCR1, PLVAP, PM20D2, PMP22, PMS1, PMS2, PNLDC1, PNMT, PNPLA7, PODNL1, POGLUT2, POLR1A, POLR1B, POLR1G, POLR3D, POLRMT, POP1, POR, POU2F2, PP2D1, PPARD, PPARG, PPAT, PPDPF, PPFIA1, PPIF, PPIL1, PPIL6, PPM1K, PPM1M, PPP1R16B, PPP1R1A, PPP1R2, PPP1R3B, PPP1R3E, PPP2R5D, PPP5C, PPT1, PRCP, PRDM15, PRDX4, PREX2, PRG4, PRICKLE1, PRIMPOL, PRKAA1, PRKACB, PRKAR1B, PRKCA, PRKCQ, PRKD2, PRMT1, PRMT2IP, PRMT5, PRNP, PROB1, PROM1, PROS1, PROX2, PRPF19, PRR23E, PRRT4, PRTFDC1, PRXL2A, PSAP, PSKH1, PSMB5, PSMC3IP, PSMG3, PSTPIP1, PTAFR, PTBP3, PTCD2, PTGDR2, PTGER4, PTGES3L, PTGR2, PTK2, PTK6, PTPN1, PTPN12, PTPN22, PTPN7, PTPRC, PTPRCAP, PTPRE, PTPRJ, PTPRM, PTPRN2, PTPRU, PTX3, PUM3, PUS1, PUS7, PWP1, PWP2, PWWP3A, PXDC1, PXDN, PXMP4, PXN, PXT1, PYGO2, PYROXD1, PYROXD2, QKI, QPCT, QSOX1, QSOX2, RAB11FIP1, RAB11FIP4, RAB12, RAB18, RAB19, RAB1A, RAB20, RAB25, RAB27A, RAB31, RAB37, RAB39A, RAB43, RAB5A, RAB5C, RAB8B, RABEPK, RABGEF1, RAG1, RANGAP1, RAP1A, RAPGEF1, RAPH1, RAPSN, RARA, RARB, RARG, RASA2, RASAL1, RASGEF1B, RASSF2, RASSF4, RASSF5, RASSF7, RBFA, RBM11, RBM14, RBM44, RBM47, RBM4B, RBMS1, RBMS2, RBP4, RBP7, RBPJ, RBSN, RC3H1, RCC1L, RCCD1, RCN3, REC8, REEP4, REEP5, REL, RELT, REM2, RETN, REXO4, RFLNB, RFPL4A, RFX5, RGCC, RGL1, RGL4, RGS3, RGS9, RGS9BP, RHBDD2, RHBDF2, RHBDL3, RHEX, RHOA, RHOU, RIC1, RICTOR, RIDA, RILPL1, RILPL2, RIN1, RIN2, RIOK3, RIOX2, RITA1, RLF, RLIM, RMDN3, RMI1, RNASE4, RNASEH2A, RNASEK, RND3, RNF141, RNF149, RNF152, RNF207, RNF32, RNF38, RO60, RORB, RP1L1, RP2, RPGRIP1, RPH3A, RPL7L1, RPP25L, RPP38, RPS6KC1, RPUSD3, RRAD, RRP1, RRP1B, RRP9, RTF2, RTL10, RTL8A, RTL8B, RTL8C, RTN4RL2, RUNX3, RUSC2, RUSF1, RUVBL1, RWDD2B, RXRA, RXYLT1, RYR1, S100A1, S100A11, S100A12, S100A16, S100A5, S100A6, S100A8, S100A9, S100P, S100PBP, S1PR3, SAC3D1, SAG, SAMD10, SAMD4A, SAMD8, SAMSN1, SANBR, SAR1A, SAR1B, SASH1, SAT1, SAT2, SBF2, SCAP, SCARF2, SCD, SCFD2, SCG2, SCML1, SCN4B, SCN8A, SCPEP1, SDC2, SDC4, SDHAF1, SDK1, SDS, SEC11C, SEC14L1, SEC24B, SEC63, SELENOH, SELENOO, SELENOT, SEMA3B, SEMA4A, SEMA4C, SEMA4G, SEMA6B, SENP8, SEPTIN10, SERHL2, SERINC2, SERPINB10, SESN1, SETBP1, SETD1B, SETD6, SETD7, SEZ6L, SFMBT2, SFRP1, SFT2D2, SFTPD, SGK1, SGMS2, SGPL1, SGPP1, SGTB, SH2B2, SH2B3, SH3BP2, SH3PXD2B, SHE, SHPK, SHTN1, SIGLEC12, SIGLEC14, SIGLEC5, SIGLEC7, SIPA1L1, SIRPA, SIRPB1, SIRT4, SIRT5, SKI, SKIC8, SKIL, SLC11A1, SLC12A9, SLC13A4, SLC15A3, SLC15A4, SLC16A2, SLC16A6, SLC1A2, SLC22A15, SLC22A4, SLC23A2, SLC25A17, SLC25A21, SLC25A25, SLC25A29, SLC25A34, SLC25A42, SLC26A11, SLC26A5, SLC27A5, SLC2A3, SLC30A1, SLC31A1, SLC31A2, SLC35B2, SLC35E1, SLC35F6, SLC35G1, SLC36A4, SLC37A2, SLC37A3, SLC39A10, SLC39A3, SLC43A2, SLC45A3, SLC46A2, SLC47A1, SLC49A4, SLC51A, SLC5A3, SLC60A2, SLC6A13, SLC6A19, SLC6A6, SLC7A11, SLC7A2, SLC7A7, SLC8A1, SLC9A5, SLC9A8, SLIT3, SLPI, SLX9, SMARCAD1, SMARCAL1, SMCHD1, SMIM1, SMIM10L1, SMIM30, SMPDL3A, SMURF1, SMYD2, SNAPC3, SNCG, SNN, SNTB2, SNUPN, SNX18, SNX21, SNX24, SNX30, SON, SORCS1, SORT1, SOS2, SOWAHC, SOX12, SOX9, SP100, SP3, SPACA6, SPACA9, SPAG16, SPAG4, SPAG9, SPARCL1, SPATA1, SPATA24, SPATA25, SPATA31H1, SPATS2L, SPDEF, SPEN, SPHK1, SPI1, SPIN2B, SPINK1, SPN, SPON1, SPOP, SPOPL, SPOUT1, SPP1, SPPL2A, SPRED1, SPRN, SPRYD4, SPSB1, SQOR, SRA1, SRGAP1, SRGAP2, SRGAP2B, SRGAP2C, SRGN, SRPRB, SRPX, SRSF1, SSBP2, SSH2, ST3GAL3, ST6GALNAC2, ST8SIA1, STAB1, STAB2, STAMBPL1, STARD4, STAT4, STC1, STK17B, STK33, STOM, STOX2, STRBP, STRIP2, STRN, STX11, STX1A, STXBP4, SUCNR1, SUCO, SULF2, SULT1A1, SULT1B1, SULT1E1, SULT2B1, SUPT3H, SUSD6, SUV39H2, SVIL, SVOPL, SWSAP1, SYAP1, SYDE2, SYNE1, SYNGAP1, SYNJ1, SYT1, SYTL3, TAB3, TACC1, TACC2, TADA2B, TAF7L, TAFA2, TAGLN, TAMM41, TANC2, TANK, TAP1, TAPBPL, TARBP1, TARS2, TAS1R1, TAS2R19, TAS2R31, TAS2R4, TAS2R5, TBC1D12, TBC1D19, TBC1D8, TBCE, TBCK, TBX6, TBXA2R, TCEAL3, TCF3, TCIRG1, TDRD6, TEFM, TENT4B, TENT5A, TESK1, TESPA1, TET2, TET3, TEX14, TEX30, TF, TFAP4, TFB1M, TFEB, TFPI2, TGFA, TGFB1I1, TGFB2, TGFBR1, TGFBR2, TGOLN2, THAP8, THBD, THBS1, THBS4, THEM6, THEMIS2, THNSL1, THOC6, TIA1, TIAM1, TIGAR, TIMM13, TIMM8A, TIMP1, TINAGL1, TIPE3, TKT, TKTL2, TLR1, TLR5, TM7SF2, TM7SF3, TMCC3, TMED5, TMEM117, TMEM119, TMEM120A, TMEM127, TMEM129, TMEM130, TMEM132A, TMEM143, TMEM156, TMEM161A, TMEM167B, TMEM170B, TMEM176A, TMEM176B, TMEM177, TMEM182, TMEM186, TMEM187, TMEM212, TMEM223, TMEM255B, TMEM37, TMEM38A, TMEM44, TMEM63C, TMEM81, TMEM86A, TMOD4, TMPPE, TMPRSS13, TMPRSS9, TMTC1, TMX2, TMX4, TNC, TNFAIP2, TNFRSF11A, TNFRSF1B, TNFRSF9, TNFSF11, TNFSF4, TNIP3, TNNC2, TNNI3, TOB1, TOM1, TOR2A, TP53, TP53BP2, TP53I11, TP53RK, TPD52L2, TRABD, TRAF2, TRAM1, TRAPPC6B, TREM1, TREML1, TRIB1, TRIB3, TRIM25, TRIM35, TRIM38, TRIM5, TRIM65, TRIOBP, TRIP6, TRMT1, TRMT13, TRMT1L, TRMT2A, TRMT44, TRNT1, TRO, TRPC1, TRPC4AP, TRPM4, TRPV4, TRUB2, TSACC, TSC22D2, TSC22D3, TSEN2, TSNAXIP1, TSPAN10, TSPAN12, TSPAN14, TSPAN7, TSPO, TSPOAP1, TTC27, TTC5, TTC9C, TUBA4A, TUBA4B, TUBE1, TUFT1, TUT1, TWIST1, TWNK, TXNDC2, TXNIP, TXNL4B, TYMP, UBAP1, UBE2D1, UBE2J1, UBE2L6, UBE2W, UBFD1, UBL3, UBL7, UBQLNL, UBTD1, UBXN11, UCK2, UGCG, ULBP2, UMPS, UNC13B, UNC5A, UNC93B1, UNG, UPB1, UPP1, UQCC3, UQCC6, URB1, URB2, USF3, USP10, USP2, USP3, USP32, USP54, USP8, UTF1, UTP14C, VAMP3, VCAN, VDR, VENTX, VEPH1, VIPR1, VKORC1L1, VMO1, VNN1, VPS37C, VPS39, VPS54, VPS72, VPS9D1, VSTM4, VTA1, VTN, WAC, WARS1, WASF3, WBP2, WDCP, WDFY1, WDFY3, WDR12, WDR17, WDR18, WDR26, WDR27, WDR3, WDR37, WDR4, WDR5B, WDR6, WDR89, WLS, WRNIP1, WSB2, WWTR1, XCL1, XPO5, YARS2, YDJC, YEATS2, YIPF4, YIPF6, YOD1, YPEL2, YTHDC2, YWHAZ, ZAP70, ZBED8, ZBED8L, ZBTB18, ZBTB42, ZBTB43, ZBTB46, ZBTB47, ZBTB7B, ZC3H7A, ZC3HAV1L, ZC3HC1, ZCCHC2, ZCCHC24, ZDHHC20, ZDHHC23, ZDHHC3, ZFP2, ZFP36, ZFP36L1, ZFP41, ZFP62, ZFP64, ZFPM1, ZFYVE9, ZGLP1, ZKSCAN3, ZKSCAN4, ZKSCAN7, ZMYM3, ZMYND15, ZMYND8, ZNF106, ZNF132, ZNF140, ZNF146, ZNF17, ZNF181, ZNF19, ZNF195, ZNF2, ZNF202, ZNF219, ZNF221, ZNF223, ZNF226, ZNF227, ZNF23, ZNF234, ZNF239, ZNF248, ZNF250, ZNF253, ZNF260, ZNF267, ZNF28, ZNF283, ZNF302, ZNF318, ZNF320, ZNF322, ZNF33B, ZNF345, ZNF385A, ZNF397, ZNF420, ZNF425, ZNF429, ZNF438, ZNF444, ZNF449, ZNF467, ZNF48, ZNF485, ZNF490, ZNF493, ZNF503, ZNF512, ZNF516, ZNF527, ZNF532, ZNF544, ZNF546, ZNF547, ZNF559, ZNF563, ZNF566, ZNF571, ZNF572, ZNF573, ZNF582, ZNF585A, ZNF592, ZNF594, ZNF607, ZNF610, ZNF613, ZNF616, ZNF652, ZNF653, ZNF655, ZNF660, ZNF664, ZNF665, ZNF69, ZNF691, ZNF692, ZNF696, ZNF699, ZNF70, ZNF703, ZNF711, ZNF718, ZNF737, ZNF74, ZNF747, ZNF761, ZNF771, ZNF772, ZNF780A, ZNF780B, ZNF783, ZNF785, ZNF786, ZNF792, ZNF816, ZNF84, ZNF865, ZNF891, ZNFX1, ZNHIT2, ZSCAN21, ZSCAN22, ZSCAN26, ZSCAN30, ZSCAN31, ZSWIM3, ZSWIM5, ZSWIM8, ZYX, ZZEF1

Column: 41467_2023_41927_MOESM4_ESM.xlsx-degenes_beatAML_CEBPA-WT-gene_symbol
Caption: Source Data File
Genes (965): A2ML1, AADAC, AAK1, ABCA6, ABCB9, ABCC2, ABCC6, ABCD3, ABTB2, ACAT1, ACE, ACSM1, ACTG1, ACY3, ADA, ADAM10, ADAM12, ADAM33, ADAMTS14, ADAMTS4, ADAMTS7, ADCY1, ADCY2, ADCY3, ADGRD1, ADGRG6, ADGRL1, AFAP1L1, AGAP2, AGPS, AGR2, AHNAK2, AIF1L, AJUBA, AKAP7, ALDH3B2, ALDH8A1, ALOX15B, AMHR2, AMMECR1L, ANAPC1, ANGPTL2, ANGPTL3, ANKFN1, ANKMY2, ANKRD13B, ANKRD65, ANKS1A, ANKS3, ANO7, AP2A2, ARHGAP21, ARHGAP39, ARHGAP42, ARHGEF37, ARID5A, ARMC5, ARMH4, ASB9, ASCL5, ASIC4, ATAD3C, ATF2, ATF4, ATF5, ATG5, ATOX1, ATP1A4, ATP1B1, ATP2B4, ATP8A2, ATP8B1, ATRNL1, AUTS2, AVEN, AVP, AVPR1A, AZIN2, B3GNT3, BAALC, BAHD1, BBS4, BCAS1, BCL2L10, BCL7C, BCO2, BEND3, BEST3, BHLHE40, BICC1, BMP3, BORCS6, BPGM, BRMS1, BTG2, C16orf89, C17orf58, C1orf141, C2, C20orf96, C4BPB, C9orf152, CA5B, CABP7, CACHD1, CACNA1C, CALML4, CALR, CAMKV, CAMSAP1, CAPN6, CARD10, CASP12, CASP2, CASP3, CASZ1, CAV2, CAVIN1, CAVIN3, CCDC148, CCDC181, CCDC40, CCDC85A, CCL1, CCL25, CCN2, CCND1, CCNI, CCNJ, CCR3, CD177, CD1C, CD1E, CD2AP, CD34, CD79B, CDC5L, CDCA7, CDCA7L, CDH24, CDHR1, CDK15, CDKAL1, CDKN1A, CDKN2AIP, CDR2, CDV3, CEBPA, CEP170B, CEP70, CEP95, CERS1, CFAP206, CFAP251, CFAP47, CFAP92, CFAP97, CFAP97D1, CFH, CFI, CGREF1, CHAC2, CHGB, CHN1, CHRM3, CHRNA2, CHRNB4, CIMAP1B, CISH, CLCC1, CLCN3, CLCN4, CLCN5, CLDN10, CLEC10A, CLEC1B, CLEC4C, CLEC9A, CLIP3, CLNK, CLSTN2, CMTM3, CNIH3, CNNM1, CNTN1, CNTROB, COBL, COBLL1, COL6A6, COX6B2, CPA3, CPNE7, CPS1, CPT1C, CRCP, CRHBP, CRIP2, CRIP3, CRPPA, CSE1L, CSF3, CSMD3, CSRNP2, CT45A1, CT45A10, CTHRC1, CTXN1, CUX2, CXCL11, CXCR1, CXCR2, CYBRD1, CYGB, CYP2B6, CYP2C18, CYP2C19, CYP2E1, CYP2J2, CYP46A1, CYTH2, CYTH3, CYYR1, DACT1, DBI, DBN1, DBR1, DCAF5, DCANP1, DCBLD2, DCHS2, DCLRE1C, DDB1, DDX19B, DDX5, DEPDC1, DERL2, DIPK1C, DISC1, DLC1, DLEU7, DLGAP3, DLGAP5, DLX1, DNAH11, DNAH2, DNAH8, DNAJB6, DPEP1, DPY19L2, DQX1, DRC11, DSC2, DST, DUSP10, DUSP12, DYNC1LI2, DYRK3, ECI2, EFCAB5, EFCAB6, EIF4G2, ELAVL4, ELF1, ELF4, ELL2, ELN, ELOF1, ELOVL3, EMC1, EMP3, EMX1, ENTPD8, EPB41L2, EPB41L5, EPC1, EPGN, EPPK1, EQTN, ERFE, ERMP1, ESPN, ESRRG, F10, F12, FAAH2, FABP5, FAIM, FAM110B, FAM13A, FAM13B, FAM167A, FAM174B, FAM177B, FAM178B, FAM204A, FAM227A, FAM234B, FAM241A, FBLL1, FBXL12, FBXL17, FBXL2, FBXL20, FBXW10B, FCRLA, FER1L6, FGD5, FGF9, FGFR3, FGFRL1, FKBP4, FLNC, FNDC3A, FNDC4, FOLR3, FOXA2, FOXA3, FOXC1, FOXD4, FOXP4, FRMD4A, FRYL, FSIP2, FST, FTO, G6PC1, GABRD, GABRE, GAL3ST4, GALNT1, GALNT18, GATA1, GATA6, GATD3, GBA1, GDF15, GFER, GFPT2, GIPC2, GJA3, GLDC, GLI2, GLI3, GLP1R, GLYATL2, GNG4, GNG7, GOLGA8S, GPBP1, GPC2, GPC4, GPER1, GPR12, GPR135, GPR153, GSTA4, GSTM5, GSTO2, GTF2H3, GTF2IRD2, GTF3C5, GXYLT2, GYG2, GYPA, GYPB, GYPE, H2BC18, H4C3, H4C5, HACD1, HACE1, HAL, HBE1, HBG1, HBG2, HBZ, HDAC7, HDC, HECTD1, HEMGN, HEPH, HEXIM1, HEY1, HHIP, HIBADH, HIF3A, HLF, HMGB3, HNRNPA0, HNRNPDL, HOMER3, HOXA11, HOXA2, HOXB7, HSD17B14, HSH2D, HSPA12B, HSPA5, HTR1B, HTRA3, HUS1B, ID2, IFT122, IGFBP6, IGSF22, IL12RB2, IL17RC, IL17RE, IL1R2, ING3, INO80C, INTS12, INTS2, IQCK, IRF2BP2, IRX1, IRX3, IRX5, ITGA2B, ITGB8, ITPRID2, ITPRIPL1, JAM2, JAM3, JARID2, KATNIP, KCNA5, KCNAB3, KCNE5, KCNH1, KCNH2, KCNIP1, KCNJ15, KCNK5, KCNN4, KCNQ2, KCP, KCTD1, KDELR3, KHDRBS3, KIAA1614, KIF17, KIF1A, KIF26A, KIF5A, KIFC3, KL, KLB, KLF1, KLHL12, KLHL30, KLHL4, KLRF2, KLRG2, KPNA5, KRT16, KRT19, KRT6A, KRTCAP3, L1TD1, LAMA3, LAMC2, LAMP5, LAPTM4A, LARP6, LAYN, LCN2, LDLRAD2, LIFR, LILRA4, LIMCH1, LIPC, LIPH, LMNB2, LMX1B, LOXHD1, LPCAT3, LRATD1, LRRC17, LRRC37A3, LRRN3, LSAMP, LSM14B, LTBP1, LUC7L, LUM, LZTS1, MAGIX, MAL2, MAP3K1, MAP4K3, MAP7D2, MAPK8, MAPRE1, MARCKSL1, MATCAP2, MATR3, MB, MB21D2, MBTPS2, MCAM, MCRIP1, MECOM, MED13L, MED17, MED27, MEF2C, MEIS2, MEP1A, METTL16, METTL22, MEX3A, MEX3B, MEX3C, MFAP2, MFAP5, MFSD6L, MGAT3, MGAT5B, MICAL1, MIDN, MIER2, MIOX, MKRN3, MLLT11, MLNR, MMP14, MMP2, MMRN1, MMS22L, MOB3B, MOSPD2, MOXD1, MPI, MPL, MPP3, MPPED2, MRC1, MRGPRE, MRPL41, MSLN, MTRF1L, MTUS2, MYL11, MYLK3, MYO18B, MYO6, MYOT, NACAD, NAT16, NAV1, NBPF6, NCAM1, NCAPD3, NCR2, NDFIP1, NDRG2, NEBL, NECAB3, NECTIN3, NEK1, NEK10, NEK2, NETO1, NEURL1, NEUROG2, NFASC, NFATC4, NFYB, NIBAN3, NICOL1, NINL, NIPAL4, NKAIN2, NKX3-1, NLGN1, NLK, NLRP11, NMNAT3, NMT2, NPHP1, NPW, NR4A3, NR5A1, NR6A1, NRF1, NRIP3, NRXN3, NT5C, NT5DC3, NUDT4, NUDT5, NXF3, NXN, NYNRIN, ODF4, OLAH, OLFM4, OLFML2A, ONECUT2, OPRK1, OR10H1, OSBPL6, OTOF, OTOGL, OTUB1, P2RX6, PAGE5, PALLD, PARD3, PARD6G, PCBP4, PCDH15, PCGF3, PCLO, PCSK4, PDE1A, PDHA1, PDK2, PDZRN4, PEG3, PERM1, PEX39, PEX5, PGC, PGLYRP2, PHACTR3, PHACTR4, PHLDA1, PI15, PIGR, PIK3R1, PIM1, PIM2, PITX1, PKIB, PKP4, PLAC1, PLAU, PLCB4, PLD4, PLEKHA6, PLEKHH3, PLPP1, PLPP4, PLPP5, PLPPR3, PLVAP, PLXNA3, PLXNB1, PMCH, PMS2, PNMT, PNOC, PNP, PNPO, POGZ, POLE, POLQ, POLR1F, POLR2A, POMK, POPDC1, PPM1D, PPM1F, PPP1R3G, PPP2R2D, PPP4R3A, PRCD, PRDM4, PRDX1, PREX2, PRKDC, PRKRA, PRKRIP1, PRL, PROZ, PRR14, PRSS3, PRX, PSCA, PTBP2, PTGER3, PTGFRN, PTH2R, PTMA, PTPA, PTPN14, PTPN2, PTPRR, PURG, RAB30, RAB33A, RAB3B, RAB3C, RAI14, RAP2B, RAPGEF4, RARG, RASGRF1, RASL11B, RB1, RBM34, RCAN1, REG4, RFPL4A, RFPL4AL1, RFTN2, RFX2, RFX8, RGS12, RGS16, RHBDL3, RHEX, RHOBTB1, RHOH, RIBC1, RNF113A, RNF212, RNF4, RNFT2, ROBO1, ROR2, RP9, RPGRIP1, RPS9, RPUSD3, RRAD, RREB1, RTN1, RTN4RL2, RUNDC3B, S100B, S100Z, S1PR1, SACK1B, SAGE1, SASH1, SCAF8, SCARA3, SCARB1, SCG2, SCN3A, SCN4B, SCN5A, SCRN1, SCUBE3, SCX, SECISBP2, SELENOP, SEMA5A, SEMA6B, SERINC5, SERPINE1, SERPINE2, SERPINF1, SETMAR, SFRP5, SGF29, SGK1, SGPP2, SH2D4A, SH3GL3, SHOX2, SKOR1, SLC12A2, SLC12A3, SLC14A1, SLC15A2, SLC17A8, SLC18B1, SLC22A10, SLC24A3, SLC25A53, SLC27A6, SLC29A4, SLC2A5, SLC30A6, SLC38A1, SLC44A3, SLC48A1, SLC4A11, SLC4A7, SLC51A, SLC52A3, SLC7A11, SLC7A9, SMAD9, SMC1B, SMPDL3B, SNAI3, SNCAIP, SNRNP48, SOCS1, SOX18, SOX4, SP7, SPAG16, SPEN, SPESP1, SPIB, SPMIP7, SPON1, SPON2, SPTBN5, SPX, SRD5A1, SRSF3, SRSF6, SS18, SSR4, SSTR1, SSTR2, ST8SIA2, STEAP4, STK32B, STON1, STX1A, STXBP5L, STYK1, SUCLA2, SULT4A1, SYCE1L, SYCP2, SYN2, SYNGAP1, SYT4, TAF7L, TARS3, TBC1D31, TBX1, TBX10, TEKT2, TES, TESPA1, TEX14, TFB2M, TGIF1, TGM1, THRB, TIFAB, TIPARP, TLNRD1, TLR10, TLX2, TM7SF3, TMEM129, TMEM130, TMEM144, TMEM150B, TMEM178A, TMEM219, TMEM222, TMEM25, TMEM31, TMEM87A, TMEM89, TMEM97, TMIE, TNFAIP6, TNFRSF19, TNFSF4, TNN, TNNT3, TNR, TNS2, TOMM20L, TOP2A, TOP6BL, TOX, TOX2, TP53BP2, TPM4, TPP2, TPPP, TRAP1, TRIM16, TRIM2, TRIM29, TRIM33, TRIM71, TRIM72, TRPA1, TRUB1, TSC22D1, TSKS, TSPAN12, TSPAN13, TSPYL2, TSPYL5, TTC27, TTC29, TTLL9, TUBA1A, TUBAL3, TUBB3, TUBG2, TXNDC16, UBE2Q2, UBXN2A, UGT2B11, UGT2B28, UNC5CL, UNCX, USP12, USP22, USP44, USP54, USP7, VANGL2, VASH2, VGF, VGLL3, VNN1, VPS8, VSIG4, VSTM2L, VWF, WDR45B, WDR74, WDR86, WNK3, WNT7B, XG, XKR3, XPA, XXYLT1, YJEFN3, ZBTB49, ZBTB7C, ZCCHC10, ZCCHC18, ZDHHC11, ZDHHC23, ZFHX3, ZFPM2, ZHX3, ZMAT4, ZNF184, ZNF195, ZNF208, ZNF219, ZNF229, ZNF286A, ZNF366, ZNF385C, ZNF404, ZNF462, ZNF503, ZNF560, ZNF593, ZNF626, ZNF688, ZNF708, ZNF711, ZNF713, ZNF728, ZNF772, ZNF793, ZNF853, ZNF90, ZNF98, ZNF99, ZSCAN2, ZSCAN9
